Paper: PMC10710513 (part 2 of 4)
Source: Rummagene, which extracts columns of genes from supplementary tables. Genes are given as human symbols even where the study used another organism, and not in the table's order.

Column: 41467_2023_43991_MOESM4_ESM.xlsx-Sheet1-Unnamed_22
Caption: total, we determined 228 programs, with 2~8 programs for each cell line (Supplementary Data **1**)  Supplementary Data 1
Genes (189): MCMBP PEG10 IL1R1 GINS2 CDCA5 UPP1 CENPU CHD9 SORL1 RAET1L OSER1 PPP4R2 IRAK1 FOLR1 STARD10 PXMP2 IFIT1 NEK2 H2AC25 CEACAM7 HERPUD1 AMOTL2 ISG15 TSPAN13 CDCA4 BARD1 RAD51 NIPBL JUN GCC2 PTMS PKMYT1 MCM10 KIF20A ADAR NHERF1 SGO2 VTN CENPE BDNF DMAC1 RGS16 PDIA4 TRIB3 ALDH1A3 BIRC5 HMGB2 TNNI2 PTPN1 TLK1 CENPF KLF4 KIF2C KRT17 ATAD2 SLC2A1 LOXL2 WDR90 MAD2L1 CKS2 TMEM258 SAMD9 PSMB10 FAM111B EIF4G1 AKR1C1 CDK1 NAB2 HMGA2 MDK STK17A CDCA8 CLSPN TOR1AIP2 RAD51AP1 ABCE1 SETX GTSE1 PHGR1 USP48 DRAM1 KIFC1 PTTG1 LYPD2 NUSAP1 ITGA6 NOLC1 QPRT BYSL AAAS CCL15 CENPA NCOA3 AURKB ITGA2 USP34 IFITM1 GPX2 DLGAP5 RBIS CDA ZNF106 ORC6 CEP350 PCDH9 RNASEK NDC80 HJURP NPY1R ZWINT PIMREG CEP152 ZFR NUPR1 FAM111A TYMS NUF2 FN1 ASH1L BUB1 CCNB2 UBR5 MB CHD4 GOLGB1 METTL1 H2AC6 TNFRSF12A WARS1 PAM16 EID2 YIF1A F10 ZNF638 MT-ATP6 DNLZ NDUFAF4 TMEM97 CDC6 ERBB2 S100A2 CXCL3 MCM2 MELK MYH10 BASP1 KYNU PRC1 SDC4 IER3 TMED9 CCN2 NCOA7 CEP55 STK24 COL1A2 ORAI2 ZNF90 H4C3 PLK2 CDK6 TMEM45B TXNIP PCNA CDCA3 HELLS CCDC28B ASPM LBH COXFA4L3 TM4SF20 ERO1A TPX2 KNSTRN TMEM40 SLC38A2 KPNA2 TCIM CDKN3 ARL6IP1 RBP4 HMGB3 SFRP1 PRTG DTL ESCO2 MT-ND3 TSKU MIER1

Column: 41467_2023_43991_MOESM4_ESM.xlsx-Sheet1-Unnamed_23
Caption: total, we determined 228 programs, with 2~8 programs for each cell line (Supplementary Data **1**)  Supplementary Data 1
Genes (191): C4BPB HJURP GSTA2 CDCA2 CIDEB TNF BRCA1 BPTF LYAR MCM5 TYMS BOLA3 BMP4 UBE2T CDKN2D CENPW AKT2 NRN1 SSR3 PLXNB2 TMEM223 LARP4 CCNA2 CKAP2 PCDHA10 TAF10 SAA1 OSBPL8 RPUSD1 C1orf115 SLPI PKMYT1 CD81 PSCA BAZ2A SMCHD1 UBE2C RMI2 BUB1 RRM2 AHCTF1 DGKD HERC5 RND3 C19orf33 PRC1 CHN1 JMJD1C TFPI2 MT-ND5 CSRP1 CKB SOCS2 RAD51 ARHGEF12 PSMB10 ID1 ARID4A CDC6 CMTM4 CDCA8 PRSS2 PROS1 S100A4 CLSPN AGRN IGFBP5 GFPT1 NKTR EREG MYL12B PPP1R15A CENPE KIF2C RTP4 KIF14 RRP36 CXCL5 PKIB XBP1 HOXA10 SEMA4B RFC4 ETV1 BDP1 TOP2A COL6A1 SH3RF1 PUM1 NUF2 MT-ND2 KCTD11 KNSTRN C12orf75 MT-ATP8 MVP RAD54B SLC29A1 CD24 NDUFB9 PROSER1 DEPDC1 MXI1 LAMC1 PIMREG CENPA SERPINE1 SMLR1 SNPH CEP55 ATAD2 ARL6IP1 FEN1 CCNB1 CDCA5 IGFL2 CCDC86 MT-CYB CHAF1A CSTF3 ADIRF BCAS1 MKI67 SLC43A3 NIPBL AQP3 ISG15 ENC1 KRT7 H4C3 MCM6 CDC14B FLNA NDC80 BRIP1 PHF3 LYZ KDM4C MDM4 PDCD4 SACK1D CHAF1B CKS2 EIF3CL HMMR DSCC1 CLDN7 SLC51B NOP16 TSC22D1 FGFBP1 PRNP G2E3 SERF2 CCL28 IFI27 PBK SPEN RIF1 NUPR1 PSRC1 RBP2 RAMP1 PCF11 YPEL5 EIF4G1 ADAMTS12 KMT2A TASOR2 ARL5B KIF23 SBNO1 CENPF HSPH1 MCMBP NPIPA2 TFF3 ANKRD36 MT-ND4 ANGPTL4 TXNRD1 HELLS RIBC2 LY6D KPNA2 MCM2 NIN RO60 CSTA CHKA PPAT

Column: 41467_2023_43991_MOESM4_ESM.xlsx-Sheet1-Unnamed_24
Caption: total, we determined 228 programs, with 2~8 programs for each cell line (Supplementary Data **1**)  Supplementary Data 1
Genes (190): LMCD1 DLGAP5 CHD2 FXYD3 PRC1 GPR15LG PNPO TOP2A EIF4G3 TMEM98 NUSAP1 DEPDC1 MET PRKAR1B LGALS4 RANBP2 COX7B DAB2 SYNE2 SDC4 PUM1 PRKDC SRM SYT8 ATAD5 MCM6 TXNIP HELLS NIPBL MT-ND6 RPL36 MCM7 CHD4 CLIC3 AKR1B1 HBEGF IL32 S100P ANKRD17 CDCA8 CDA ENO2 RFC4 PSMC3IP SMARCA4 TCF19 GTSE1 MAP2K2 MT-ATP6 DCBLD2 TASOR2 ASF1B CYBA ARHGAP11A PLAU LYSET MCM4 PTPRF MT-ND3 GBP1 PRR11 PPP1R15A CDK1 PIMREG BAZ1B MBD2 GINS2 ADGRV1 USP1 PHGDH MYL9 HERC5 HRAS TNFSF10 GBA3 RUMY4 TOP2B H1-2 KMO AKR1C2 UBE2C SESN2 UTP20 DDTL NAA15 AKT2 CLDN4 NAA25 GSN MAGEH1 CENPF IGFBP3 SLC16A3 SETX ASPM GCC2 KIF2C CAPS BORA MT-CO1 GOLGA4 SMCHD1 RAD54B HMGB2 NPIPB13 TFAP2B TUSC2 SEMA3C FAM89A WIPI1 KNSTRN BEX3 COL1A1 MYCBP2 ADIRF MCM10 SCD KRT7 SUN2 CLDN1 CST2 CCNA2 SLC71A1 WDR36 UNG SOX9 CSRP1 EMP3 NRIP1 NUF2 MGAT1 TPX2 SLC39A10 JMJD1C GBP2 PRLR NEK2 RBM27 CLSPN EDN1 AZGP1 WASHC3 HMMR CENPA STC2 ZKSCAN1 GPNMB PRSS23 NRG4 ALDH2 SPHK1 ZFC3H1 SACK1D CCPG1 CCDC80 S100A14 PCLAF MT-ATP8 CKS2 FN1 CENPE CAPG LRATD1 SPC25 UBXN4 ITIH3 RIF1 PPP1CB VCAN ITGB4 BUB1 ESCO2 CDCA5 PIK3R1 EGLN2 WDR76 SLC51B KIF23 PHLDA1 POLD3 CDC6 GADD45A WARS1 CARD9 DDX3X TFPI DDIT4 BRCA1 ZNF593 SLC38A2

Column: 41467_2023_43991_MOESM4_ESM.xlsx-Sheet1-Unnamed_25
Caption: total, we determined 228 programs, with 2~8 programs for each cell line (Supplementary Data **1**)  Supplementary Data 1
Genes (205): AMOTL2 TINAGL1 FBXO5 RAD51AP1 COXFA4L3 CKS2 TFB2M CDK1 ARHGEF17 CHD4 FEN1 NAA15 COL12A1 CDCA2 NUSAP1 HELLS CKAP2L CDCA5 BCL2 HUWE1 AREG SPOCK1 CCL28 RBP1 CSAG3 IL6ST MND1 PCDHA13 PSMC3IP GDF15 ATRX CCNE1 CHAF1A ISG20 CARD9 HEXIM1 MT-CYB CYP1B1 ACSM3 H2BC5 KLF4 KRT18 BIRC5 SLC7A5 CDC42BPA IFI44L PTPN11 IFNGR1 SERHL2 H2AC13 ENAH HSD17B2 PRRC2C MED13 SRM NDUFAF4 C19orf53 HSBP1 IFITM3 DUSP4 SLC27A5 TPX2 MT-ATP6 GOLGA8B CENPF AHCTF1 CHAC1 FSTL1 FES IFRD1 HNRNPH3 DDX6 KRT8 CEP55 SMIM14 GAMT AGR2 OAS1 KPNA2 KIF2C CDC6 ZDHHC7 ADIRF UQCC3 CENPE HES7 NOPCHAP1 BLVRB TMEM265 CALML3 H2AC6 KNSTRN DHX29 YWHAQ PRXL2A CENPU PUS7 PPP1R10 CKAP2 ESCO2 PIMREG MCM5 HJURP TOP2A PSRC1 BCL2L2-PABPN1 SELENOM FTL NDUFC2 SP100 ZNF704 ARID5B HMMR OAT MT-ND2 GMNN POLR2J3 PXN CDC20 MT1H CAV1 ESPN KLK8 BPTF UBR2 DDIT4 ECI1 CCND2 CD63 MCM7 C4BPB CDCA8 TNNC1 IBTK RAD51 ANXA1 TRIM28 MCM10 TSLIG3B BORA SACK1D PRSS23 BBX CCND1 CDC45 QPRT S100A3 DST ASPSCR1 ZMYND8 MID1IP1 ARL6IP1 MKI67 MCM3 CLSPN PIK3R1 ATAD2 S100P P4HA2 STMN1 BUB1 ORC6 INHBA FLOT1 UNC5B CLIC3 HMGCS2 PNRC1 UBE2S SEC11C AKR1C1 BROX IL32 B4GALT5 QSOX1 OGA GOLGB1 SGO2 NUF2 HERPUD1 MCM2 CENPK CCN2 UBE2C MT-ATP8 PRIM1 BUB1B SCGN PPP1R1B DSCC1 NTHL1 KIF23 IGFBP3 SPTAN1 ZFHX3 YWHAH KRT17 RIF1 TFF3 GTSE1 TACC1 DTL NOP2 KIF20A YES1

Column: 41467_2023_43991_MOESM4_ESM.xlsx-Sheet1-Unnamed_26
Caption: total, we determined 228 programs, with 2~8 programs for each cell line (Supplementary Data **1**)  Supplementary Data 1
Genes (194): NOL8 BAIAP2L2 SPEN ID1 ARHGEF12 FAM89B MASTL TK1 KIF23 GMNN ACTR2 CDT1 LAMA5 CST3 ERBIN DHFR LPP MT-CO2 CCPG1 TRIM38 IDS NMNAT3 CENPU MKI67 KNSTRN PCDHA2 IGFBP6 RAD51 GAGE1 AURKB KHDC4 MELK STAT1 HECTD1 HSPB1 MCM10 SLC2A3 IER3 S100A4 NTSR1 H1-3 ADIRF CDC20 CDCA8 DSN1 CENPF YWHAQ WFDC2 CLDN7 UNG FEN1 HMGB2 DLGAP5 TMT1A ERP27 SPTAN1 MCM3 RPL36A-HNRNPH2 GTF2H2 ASPM NCOA3 CD55 SELENOM TFF1 NUF2 AKR1C3 RNF26 SACK1D AHNAK KNG1 LUM BDP1 RND3 PDZD11 CDKN3 KLK10 ARL6IP1 CARS1 CLSPN FEZ1 PAK2 GTF2I CYBA ESCO2 CHM AKAP9 TMEM126A UHRF1 SUPT6H CENPA CPE SLC71A1 MUC20 MPC1 CXCL2 TCF19 ZFHX3 PLA2G15 NPM3 KRT6A POLD3 COL5A1 DUSP10 PRC1 CAMSAP2 FBXO32 MT-ND3 CCN1 TPM4 DSG2 SNRPC BUB1B CAMK2N1 MRPL12 KIF20A CCNA2 SERPINA1 CEP135 MT-ND4 USP34 TOB1 SERP1 TRIO NFKBIA COTL1 ANKRD36B TSC22D1 NEK2 SYNE2 TTYH3 DEPDC1 CALML3 ANKRD11 NQO1 GTSE1 VSNL1 HOXB6 ARHGAP11A PITX1 ID2 ST6GALNAC2 SPDEF ZFR GDF15 GFRA1 GREB1 PLEK2 FAM111B SNCG SAR1A SETX MCM6 LGALS3 SCARB1 DSP APLP2 MCM2 CDKN1A KDELR3 LGALS3BP STMN3 VEGFA FLNA CCNE2 TGIF2-RAB5IF MT-ND1 PSMC3IP PSCA GLUD1 S100A2 CSTA GAS2L3 ANKRD17 ANXA4 RFC4 PHGR1 KIF14 PES1 UTP14A CDCA3 CTHRC1 MT-CYB PRR11 TPD52L1 GTF3C1 SLPI CDK6 GSTP1 NDC80 TNFRSF12A LGR5 FOXO3 PUS1 C1orf21

Column: 41467_2023_43991_MOESM4_ESM.xlsx-Sheet1-Unnamed_27
Caption: total, we determined 228 programs, with 2~8 programs for each cell line (Supplementary Data **1**)  Supplementary Data 1
Genes (195): SLC3A2 MGA BORA APOC1 MT-ATP6 WDR74 TNFSF9 MT-ND6 ANKRD1 CASP1 PHGR1 SRD5A3 RFC4 BRIP1 METTL1 HELLS IGFBP6 IFI6 ALPP PKMYT1 BNIP3L AKR1C1 CD2AP DHFR PRR11 H4C8 ACTA2 ALDOC SGPP2 CDK1 LSM7 LAMB1 NPIPB5 AAMDC NCAPG PRC1 RRP36 EXO1 SLFN5 HSPB1 KRT6B IGFBP4 CEACAM6 ATP5PF KNSTRN SLBP DDX21 CLDN6 GAL MCM10 MATR3 PLAAT4 ILRUN C19orf33 CEBPG S100A9 PRKDC HMGCS1 MIF NEK2 ORC6 BUB1 UBE2C BDKRB1 AREG CA12 GIGYF2 YAP1 NAT8 RAD51 CENPW API5 AURKB TMSB4X ATAD2 PSCA AKR1C3 HEBP2 TCEAL9 RANBP2 GSTA2 ELF3 TLCD1 DUT CHD2 MT-ATP8 TMC4 DDX6 CEP350 KIF23 MCM5 ANXA3 LATS2 BDP1 SACK1A MDN1 LCP1 ASPM SPC25 NDC80 TRIP12 MFAP5 CLCA2 MAD2L1 ZNF395 CANX CDKN1A RMI2 NUSAP1 TPX2 ANKRD36B BAZ1B PYCARD KLK7 MT-CO3 KIF14 TPD52L1 PITX1 TNFAIP2 CDC45 DEPDC1 BIRC5 HEATR1 LMNB2 SUPT6H ZNRF2 BIK CD24 UPF1 HUWE1 PCNA HP USP34 MT-ND4 CENPF ZNF114 TCAF1 LGALS3BP ANXA1 HLA-B NES SYNE2 SGO2 IGFBP1 AKAP9 UHRF1 SPARC CKAP2 TACC3 TSPAN8 EEA1 H3C10 SCD PLXNA1 ITGA2 LETM2 CENPU ANLN CKS2 BRCA2 FRMD6 SACK1D TMEM123 MB ZYX MCM4 YWHAQ DOHH GOLGA8Q CDA HEXIM1 ASF1B LIG1 DMKN PTTG1 XBP1 MT1M EDN1 LSS CHAF1A SESN2 CEBPD MYC DDIT4 PCMTD1 ADIRF PDK1 SLC4A7 GPX2 KPNA2 ZG16B TK1 ANKRD11 WNK1 TFF1

Column: 41467_2023_43991_MOESM4_ESM.xlsx-Sheet1-Unnamed_28
Caption: total, we determined 228 programs, with 2~8 programs for each cell line (Supplementary Data **1**)  Supplementary Data 1
Genes (192): GMNN CDC45 BNIP3L AKR1B10 PNPLA4 GBP4 ERO1A ASF1B RANBP2 SKIC3 TNRC6B ZFC3H1 PROSER1 PRR15L PSMC3IP ASPM PABPC4 MCM6 BMS1 RAI2 IRAK1 CENPF CPEB4 ACTG2 SMCHD1 AGR2 AJUBA GOLM1 AHNAK UBE2C CDC25C TRAM1 INS-IGF2 ID3 KRT81 HAUS7 FTL TTC3 NSD1 ITGB1 ID1 CKAP2 GATA2 ADISSP KIF2C SYTL1 FEN1 DUSP9 PIK3R3 RB1CC1 AKR1D1 RPS2 ME1 TFPI GLS CXCL3 POSTN PCNT BARD1 C19orf33 TK1 SEMA3B PARP9 CLEC2B ITGA5 ACIN1 MT-ND4L PLAC8 HLTF USP34 PTBP3 ANLN SPON2 RBM14 NKTR RCL1 WDR12 DYNC1H1 SPRY1 MT-ND3 ANXA5 MCM2 H1-10 RAD51AP1 CENPU TVP23B PALLD DYNLL1 DHFR DSCC1 ALDH1A3 TNFRSF21 HEG1 SLC6A20 DST GAGE13 MKI67 COL3A1 IGFBP3 GPD1 ASNS TSPAN1 PDE5A DTL CUX1 CSF2 MT-CO2 KNSTRN EIF5B CEBPG CDCA8 TLN1 KIF14 BLVRA CA2 BOD1L1 TCF19 GYPC MT1E DSTN UBE2S CKS2 TPX2 PRRC1 NDRG1 CDKN1C MLPH SCPEP1 BMP4 MSC CLIC4 CKAP2L CCNB2 KDM5B SERPINB9 CLSTN1 MCM4 ISG15 TOMM7 DRAM1 EPCAM NUF2 FXYD3 KPNA2 CDC20 PIGR FLNA SPINK8 TOP2B KLK8 SERPINB5 CDCA4 ZKSCAN1 TTK E2F1 CENPV LOXL1 PKMYT1 HMMR NOLC1 CHAF1A NOTCH3 RAD51 HBEGF SBNO1 ARFGEF1 KREMEN1 SGO2 ZNHIT1 DEPDC1 CHD2 BDP1 BUB1 MCM5 CEP55 CRABP2 S100A4 RBCK1 CAMTA2 HMGB2 IFITM3 IRX2 ZNF207 PDCD4 CDC25A FAM111B EXO1 FBXO5 IER3 CD70 ARL2 PCDH7

Column: 41467_2023_43991_MOESM4_ESM.xlsx-Sheet1-Unnamed_29
Caption: total, we determined 228 programs, with 2~8 programs for each cell line (Supplementary Data **1**)  Supplementary Data 1
Genes (194): DSP BUB1 FXYD3 CCN1 AKAP9 MUCL1 NCF2 MCM3 ERBIN SULT1C4 RBP1 REEP6 PRSS23 PKMYT1 CKAP2 LTB BRI3 MAP4K4 CD70 MT-ND4L TFDP2 SRRM2 MKI67 AKR1B1 TRIM7 CEP170 CDCA3 TRIM59 GAL HERPUD1 CEP55 CENPA TCP1 IGFBP6 CRELD2 NDC80 SMC4 HSPA1A ETS1 RFC4 TRMT61A CDKN1A KRT8 HNRNPUL2 ARL4C AHCTF1 LRRC58 CCNB2 AURKB EPS8L3 DPT ATAD2 DYNC1H1 BCL7C BEX4 SLC7A1 PLAC8 MYADM PCNA KIF23 CDC34 GADD45A RAD51AP1 ERRFI1 TMEM63A UTP14A DNLZ DUT ANKRD1 PCDHA1 IER3 YWHAQ SLBP LSM7 NIPBL NUFIP2 UNG S100A2 POGLUT3 UTRN CUL4B ARL6IP1 DNAJB11 AKR1B10 PARP9 MT-ATP8 GTSE1 AQP3 POFUT4 CDK1 GCHFR AHNAK CDCA5 POLR2J3 HMGB2 ASH1L CENPE LCN2 SLC43A3 MCM6 LGALS1 CCN2 NUCB2 SERPINB5 FAABTP RACGAP1 SERPINA6 IFI44 CALD1 IRAK1 PIMREG AKT2 CDCA8 RBM14 PRKDC AGR2 BLM PHF3 GOLGB1 FEN1 TMPRSS2 PRIM1 BNIP3 STK4 DLG1 DSN1 DUSP6 CDC20 DPH2 SGO2 SQSTM1 PTPRJ NAA38 TGFBI EXOSC9 TRIM25 USP34 TUBA1A NUSAP1 GOLIM4 EXO1 COL3A1 ASF1B FAM216A HK2 CES2 MYCBP2 CLDN1 KNSTRN IFITM2 ECT2 RIGI RIBC2 PLOD2 SDCBP2 TRIM16 MAGED2 HOXB6 SAT1 RHOD ATP5MK PSRC1 ESCO2 H1-3 CCNB1 CLDN4 GINS2 MDN1 SP5 TYMS GPRC5A CHD6 CCNA2 WWC2 CHKA CKB CYSRT1 PIF1 MT-ND3 MRPS35 ANLN SCG5 BST2 CRABP2 CCND1 TPX2 TMEM86A SON PIM1 SSR2 NR2F1 S100A10 DSCC1 DMKN

Column: 41467_2023_43991_MOESM4_ESM.xlsx-Sheet1-Unnamed_30
Caption: total, we determined 228 programs, with 2~8 programs for each cell line (Supplementary Data **1**)  Supplementary Data 1
Genes (195): CDCA3 ANKRD11 TMEM45A KAT2A KNSTRN LMNB1 ASF1B SHCBP1 NRDE2 TBPL1 GINS2 NUF2 AKAP9 ARFGEF1 TCEAL8 IFIH1 RRBP1 MAT2A CARS1 TBC1D2 CDC20 GDF15 DCTN3 BAMBI ANXA1 OGT BMP4 MGLL ATP5MC1 PLK1 CDT1 ID1 PLAUR ALDOC CENPA NEK2 CYBA FBXO5 YWHAH ABL1 MAP3K20 IBTK CCN1 IFRD1 MND1 MKI67 AXIN2 INSIG1 TCF19 MCM10 MT-CO3 PAK1IP1 CDK1 ZNF821 SMIM24 MDK ARFGEF3 HSBP1 ANGPTL4 MT-CO1 PLA2G2A CAPRIN2 GPR15LG DENND5B DNAJC10 COL6A2 ASPM KMT2A CDCA5 NHP2 ERO1A CD44 CENPE BOD1L1 WNK1 ID2 SERPINB1 S100A2 PRP4K DHFR SFN CCNA2 ALCAM TOP2A SPAG9 SLC7A5 NIPBL MCM2 YIF1A CKB ONECUT1 TSPAN9 RFC3 AURKB FXYD3 TUBA1A CMC2 DEPDC1 ATAD2 MFAP2 KIFC1 CDCA4 IFI27L2 TPR CADM1 ANKRD17 CYB561 SCG5 ASH1L FOXA2 WDR76 SCD UQCRQ NUDT1 MACF1 GOLGA2 PSMC3IP CYP1B1 BUB1B FEN1 ITGA6 DDX10 EPCAM PUS7L CREB3L4 CDKN3 STOM GFPT1 ADIRF ARHGDIB S100A11 CDKN1A GOLGA8A VSIG2 RRM2 DTL ARL6IP1 KTI12 MGP ESCO2 UBE2S MCM5 RBP2 SLC2A1 BPTF KIF23 KIF2C GTSE1 DNAJC9 FICD DST ATP2B1 FAM216A SEC16A COL17A1 ARHGEF12 NCF2 PALLD CKS2 PRR11 SULT2A1 HELLS SGO2 EPHA2 PCDHA3 CDC45 RAD51AP1 TSC22D3 DNA2 THAP11 LARP1 DUSP1 KRT15 AKR1C3 SMC5 PDS5A AGR2 RANBP2 JMJD1C ENAH CDCA8 DBF4 GGA2 FSCN1 TMPRSS2 CENPK C11orf86 H4C3 CCN2 SHOC2 ITM2A ANLN HLA-B PKP1 ZNF770

Column: 41467_2023_43991_MOESM4_ESM.xlsx-Sheet1-Unnamed_31
Caption: total, we determined 228 programs, with 2~8 programs for each cell line (Supplementary Data **1**)  Supplementary Data 1
Genes (195): COL2A1 NIPBL HMGCS2 EPB41 PUS1 FABP5 HMGB2 ROBO1 HOXB3 CDCA4 RFC4 MASTL PRR11 MYCBP2 RND3 PI3 COQ8A AKR1C1 RAD54B CCNA2 PCLAF BUB1 H1-2 TMEM14A MKI67 SMG1 PCNA BDNF OLFM4 PDXK ASH1L CDCA8 ISG15 UPP1 RRAS TAF10 PRP4K KIF14 MT-ND1 RRM2 CXADR NUSAP1 ANG GINS2 KIF20A MAGEA12 EFNA1 HSPA8 LCOR S100A4 PIMREG ESRP1 NDC80 IDH2 COL1A1 KRT17 TSR3 CDK1 HLA-A CCDC69 CCNB2 WASHC3 MCM3 L1CAM LGALS1 B2M SRRM2 PRC1 FGFBP1 EMP3 SLC26A2 IFITM3 DHFR PXDN DUSP1 HOOK1 MAN2A1 AQP3 COXFA4L2 BNIP3 PET100 OAS2 SMARCC2 PPME1 CYBA IPO4 ACTG1 TFRC CAPG AKAP9 CENPF PHLDB2 ANKRD11 NEK2 ARL6IP1 NPAT SDC2 ANKRD36C KPNA2 CMTM8 RUMY4 TSPAN8 KIF2C KLK5 TM7SF2 A2M CENPU CHEK2 APOC3 NRIP1 SAMD9L NR2F6 SQOR AGR3 SKA3 TSC22D1 KIF23 PCF11 ZDHHC20 C18orf21 ZBED2 PHLDA2 ACTL8 SELENOS TRIP12 NDRG1 MCM2 ZYX NDP PFKM WFDC2 CACNA1C EHF KNSTRN COL6A2 CDCA5 ZFC3H1 EGLN3 GNMT MT1E PROX1 IL32 CD9 PDLIM2 CA2 POLD3 ID1 CCDC6 POGLUT3 POMP ADIRF YES1 CDC25C COL5A2 HECTD1 NCAPH LAMA3 ATP2B1 HELLS RHOBTB3 LXN ATAD5 VAMP8 RALGPS2 SERPINB6 EXOSC5 CENPM TEX30 COPS9 PRIM1 DLGAP5 SLC7A5 BORA MCM7 TMEM139 HIF1A FBXO8 RACGAP1 SDCBP2 THBD SON TMEM45B CASP8AP2 GTSE1 PLXNA1 CENPA EGFR FST RPL17 DEPDC1 TSC22D3 TPX2 CRBN ACIN1 ANKZF1

Column: 41467_2023_43991_MOESM4_ESM.xlsx-Sheet1-Unnamed_32
Caption: total, we determined 228 programs, with 2~8 programs for each cell line (Supplementary Data **1**)  Supplementary Data 1
Genes (194): JUN UBL5 PLAUR ZNF770 KIF1B SLC39A14 FAM111A CKS2 BOP1 NEFH PABPC4 RLIM RBBP8 RCC1L CCNE1 FAM13A AKR1C2 NES ANKRD11 TP53I3 ROMO1 TOPBP1 GTSE1 SEC16A PLAC8 KIF23 DST IRF7 PTRH1 CCNA2 MCM2 DSN1 GPX1 RAD50 PIF1 WDR3 GPAM SYNE2 AURKB TUT4 CENPA TGIF2-RAB5IF CENPQ KIF20B MT-ND4 UBE2L6 BBLN TXNIP MAGED2 PNRC1 TRIP12 CRIM1 HSP90B1 WSB1 TK1 FHL2 PDZK1IP1 BRWD1 SPINK4 USP7 KNSTRN ICE1 CXCL1 C1orf122 CSAG2 TLN1 MYEOV CCNB2 HNRNPUL2 MT-ND6 DDIT3 NCAPG PRRC2A BPTF KIF2C STK4 PID1 FDXR IFNGR1 OGA DUT KHSRP ADAM10 RRBP1 IFI27 CDK1 IFITM3 H2BC5 KRT17 FGG CCDC85B SOD2 LAMB1 FBXO45 C6orf141 NASP DMKN NOPCHAP1 ABHD11 BAMBI PATJ YY1 DKK1 PXDN BMP4 F3 DNAJC1 SACK1D SURF6 PAH HELLS NUF2 ID3 CDCA2 USP34 RNF213 KLF6 RFC4 S100A14 IFI6 EFNA1 KLK6 CTSE COX5B BUB1 ORC6 FANCI PHYHIPL SNRPE HLA-B ANKRD10 RAD51AP1 FEN1 DLGAP5 EBPL EXOC5 FOSL2 PRC1 DHFR BUB1B NUSAP1 WDR76 ESCO2 AKR1B1 TKFC MCM4 SLC67A1 PPFIBP2 RAD51 H4C3 SNAPC1 EXO1 BIRC5 GOLIM4 PCNA LYPD3 SPC25 PCLAF CHD2 CDCA8 CLDN6 HUWE1 PDCD2L QSER1 AGT MAL2 DSCC1 PIR H1-10 KIFC1 BNIP3L LRRC61 SETX ATRX CDC20 CCDC150 ATP2A2 USP32 SLC27A1 AKR1C1 ZFC3H1 APOB LGALS4 LAGE3 JAG1 REG4 RRS1 GINS2 ANLN SPTAN1 B3GNT3 CTHRC1 SCGB1D2 MAN2A2

Column: 41467_2023_43991_MOESM4_ESM.xlsx-Sheet1-Unnamed_33
Caption: total, we determined 228 programs, with 2~8 programs for each cell line (Supplementary Data **1**)  Supplementary Data 1
Genes (194): PPAT HEXD SLC7A6OS CERS4 ACTG1 XAF1 DTL CREB3 CHERP HNRNPD PRSS23 GDF15 CEP55 CDK1 DEPDC1 SDCBP2 APC BRCA2 RAD51 PITX1 NOC3L PLAAT4 BYSL CENPU SETD5 HLA-DRB1 CLIC3 MT1E ASF1B GOLGA4 HUWE1 SELENOP BLTP2 KIF20A STAT5A H2AC19 IFT20 HES1 PIK3C2A LEMD2 PRRC2B UFL1 THBS1 MED13L PSRC1 POLDIP2 MXD3 EXO1 BAZ1B PCNT HMGB2 ISG20 HBEGF WWC2 CCDC14 IFITM1 CHAF1A FBXO2 NUSAP1 CKS1B FANCG CALML4 MYCBP2 INHBA MPRIP GPATCH2L ATAD5 CDC45 LMAN2 TSPAN8 KHDC4 CNOT1 CENPE LGALS3 PSMB3 PHIP CDC6 HECTD1 UQCC2 NAF1 ZNF480 BMS1 CCPG1 TREX2 H2BC5 YRDC NUF2 TACC3 SLTM GPR15LG CALD1 RAD54L NDC80 E2F8 SESN2 CEP290 ATP1B1 RFC4 PRRC2A SUSD3 H1-2 ASPM YDJC TAF15 IGFBP4 ALDOA AKAP9 CXCL8 BHLHE40 PRC1 KNSTRN KIFC1 RNF213 ACTN4 ATRX SHMT2 SAT1 CDC42EP3 COX6C MT-ND3 CCNA2 RFC3 GTF2I PIMREG SERPINB1 KIF2C FAM216A TNC CCDC6 SPEN CDCA3 EPSTI1 AURKB SBSPON PPP1R15A TRIB3 IL6 CREB3L4 FBLN1 MASTL POGLUT3 NEK9 ECHDC1 KLF5 PRR11 KPNA2 ANP32E LYRM4 SLCO4A1 ANKRD11 ANXA1 BORA NIPBL PKMYT1 TPR TRIP13 UBAP1 LRP2 CKS2 KIF4A TPX2 CLDN1 MAL2 POLR1B TTC3 SGO2 ACSM2A GFPT1 NFIA SPC25 APP UNG LRP4 MYH9 KNG1 CDCA7 SLC7A2 PSMC3IP WDR43 TMA7 KIDINS220 CDC20 KGD4 CCL2 ZFAND2A NPC2 G2E3 SYTL2 STAP2 PPP4R2 TUBB6 RRP9 TAGLN MT-CYB

Column: 41467_2023_43991_MOESM4_ESM.xlsx-Sheet1-Unnamed_34
Caption: total, we determined 228 programs, with 2~8 programs for each cell line (Supplementary Data **1**)  Supplementary Data 1
Genes (194): DSTN TACC3 BHLHE40 HNRNPD CFB KMT2A MKI67 HSPB1 IFITM3 TUBA1A VAMP7 ABCE1 SERPINA6 UCP2 LGALS1 TRIP12 COL1A2 ROMO1 UBR5 PEMT RNF213 BCL9L EEF1AKMT4 KIF9 PARP14 HMMR ATRX KRTAP2-3 DEPDC1 GNB5 NKTR PRRC1 CCDC80 LMAN1 BUB1B KRT19 EIF1 COL1A1 ALDH18A1 MCM2 CCL5 AURKB BET1 MCM4 KPNA2 KIFC1 CEP55 HMGCS1 CDC20 PRC1 EIF4G1 TIPE1 MAFF NCAPG CRABP2 PSMC3IP WIPI1 ASPM PTPN14 BBLN DSP ISG15 WDR43 USP32 CPVL ARFGEF2 IGFBP5 DNAJC5 ATF4 EIF3B BUB1 CHAF1A MCM3 BTG3 SPAG9 PAK2 CENPE FSTL1 SLFN11 KIF2C IFITM2 PLAC8 TXNIP NCBP2AS2 MT-ATP6 MT-ND2 IL1A PNRC1 PWWP3A TOP2A TACSTD2 DTL CDCA5 PIMREG UGCG RP9 CKAP2 PDLIM7 LDOC1 DNAJC2 KIF23 MCM10 KCTD2 DUSP6 CDKN1A SRRM2 QPRT WDR76 DNA2 CDC45 PBK GNG5 SGO2 ZNF593 CENPF MAVS RFC4 PRKDC IBTK MAGED2 SQOR CDKN2B RUMY4 BRD4 TGIF2-RAB5IF VCAN CDK1 KCNJ8 CERCAM KRT17 USP1 MCM7 APC GINS4 CDKN2C SPC25 YWHAH NRDC ENC1 SERPINA1 ASH1L MT-ND1 NUSAP1 POLR3D PLOD2 DSN1 AHSG MASTL DKK1 CD24 ARFGEF1 COX7A2 TRIM56 GMNN CLK3 ANXA3 ZNF217 ATP5IF1 MT-ND5 AREG UPK3B CYP2W1 NHP2 AGR2 HECTD1 GSE1 OBSCN CDC6 MYOF AK4 EGLN3 IDH1 ADIRF KRT80 NUF2 OGA FAM229B GJB5 KRT7 MYBL2 IFI27L2 AKAP9 MSC DDX42 SAT1 TRPM7 RRP36 KNSTRN PRRC2B LARP1 ZC3H11A ANKRD12 EPHA2 GINS2

Column: 41467_2023_43991_MOESM4_ESM.xlsx-Sheet1-Unnamed_35
Caption: total, we determined 228 programs, with 2~8 programs for each cell line (Supplementary Data **1**)  Supplementary Data 1
Genes (196): AREG DALRD3 MCM10 ZFP36L2 ZNF106 PRTG IFIT1 ASS1 COXFA4L3 PATJ DUSP1 HPCAL1 MRPS14 STX3 DIAPH1 STMN1 POLD3 EVA1B NIBAN1 TRIM29 DEGS2 PINX1 WDR43 TOP2A SRRM2 PGAM1 TK1 MCM2 DTL ID2 MT1G CTSL PHF19 CKAP5 DPH5 ASPHD1 GJB1 ITGB7 NDUFA2 FAM111A CKAP2L FOS DEPP1 AURKB TM4SF20 MT-ND6 SLC7A8 BUB1 TCF4 SETX IQGAP1 NBPF12 RAB5IF FAT1 DEPDC1 KIF2C TAOK1 INTS13 MAFF MSH6 GSTP1 CEP55 ROBO1 DSCC1 SMG1 NKTR KIF4A MCM3 PUS1 C19orf33 TXNIP KIFC1 POLR1F FXYD3 DSP HMGB2 SOX4 SEL1L3 NT5E ATOX1 CDCA2 AKR1C1 ACSM2B BRIP1 P4HB TRPM7 CCND2 MCRIP2 AHNAK NHERF1 UBE2C AOPEP CDC20 SH3BGRL S100A13 ELF3 NQO1 KRT15 INS-IGF2 APOD PIGW LYSMD2 TACC3 GSTA2 HMMR LARP1B CCN5 TPX2 MAP1B PFKM APOE GDA MRPS17 RRAD DNAJC9 NIN ESCO2 BROX IL1A SYNJ2BP FUBP1 HERC6 CDCA7 ALDH1A1 MKI67 TUBA1B NCAPG KIF23 MRPL40 DST GLRX ZNHIT1 RALGAPB C11orf98 CCNA2 RACGAP1 PTTG1 PRRC2C GOLGB1 LSM3 PPP2R5E CENPA ARID5B FTL IRF9 HLA-B DDX60 NDST4 NCOA7 CRLS1 ZNFX1 SBNO1 PRXL2A MCM6 KIF14 ARHGAP11A CENPK CEP350 ANKRD36B BRCA2 MELK PUM1 SIRT7 PLSCR1 TPBG PIMREG H2AC25 CDC25C FERMT1 PLAAT4 TCEAL4 CFI ASPM MASTL MCMBP DLGAP5 NDC80 DSN1 PLPP4 RFC4 COX6B1 EIF2S3 MUCL1 HELLS PTPRF EIF3B SHCBP1 POLD4 ASF1B SHROOM3 PROCR NCAPG2 DNAJC12 PSMC3IP SPAG5 AGR2

Column: 41467_2023_43991_MOESM4_ESM.xlsx-Sheet1-Unnamed_36
Caption: total, we determined 228 programs, with 2~8 programs for each cell line (Supplementary Data **1**)  Supplementary Data 1
Genes (203): NOP16 BUB1 PFKP PNKP GAS2L3 TUBB4B CKAP2L IFNGR2 CEBPB PCBD1 CLDN4 FADS3 ORC6 THSD8 PRSS21 UBE2S PCNA MCM3 CDCA4 MCM2 RBP1 KPNA2 MACF1 KPNA4 FAM111A FOXM1 RFC2 PTTG1 ID1 SYNE2 PTGR1 HJURP POLD4 NUCLEOLIN SETD2 ORM2 NBPF14 AKIRIN2 FOLR1 IGFBP3 CXCL8 MYSM1 RPL22L1 FAT1 MLLT11 CHD6 DAAM1 CDK1 SERPINB5 MYC UBE2T ADM GTSE1 RRM2B KLK5 RAB32 ARG2 SRGAP1 MT-ND4L TYMP MYBL2 NPC2 PHLDA2 KLK10 NEK2 DUT COPS9 SON AHNAK SRRM2 LMTK3 CLGN CLTA EPN2 CCNA2 GOLGA4 HEATR1 AKR1C2 TAF10 EXO1 NPY1R CAV1 ZMPSTE24 TBL2 KIFC1 TNRC6B HAS3 CDKN3 SHFL PBK SAT1 KRT19 UBR5 ACO1 CENPF S100A13 GPX2 SMCHD1 IL10RB S100P FBXO5 PPP1R15A CIB1 CLU RACGAP1 BPTF LYL1 H2AC6 BAZ2A TSPAN8 PCLAF FHL2 GBE1 CPA4 MSH6 ROCK1 WNK1 MTFR2 ITCH CCN1 PTS PSCA FNDC3A GOLGA8B RFC3 DUSP6 CTNNB1 CAMKK2 TMEM45B BIK MYRFL UPK1B SDC2 PLEC TLK1 PVALB BRIP1 THBS1 PDLIM7 RAB11FIP1 MT-ND4 QPRT GABARAPL1 DSCC1 SGO2 PTPN11 CDCA8 INTS1 IRX3 HSP90B1 AFF4 ZKSCAN1 PDCD2L STEAP1 ABHD14A RNF213 S100A6 LGALS2 RBM6 ARHGEF39 MASTL HES6 UBE2H MAGEA3 CCNE2 KIF3C CDC20 DYNC1LI2 CD24 BRCA1 LITAF PSRC1 FN1 AURKB TACC3 UGT1A1 FKBP4 IFI27 CDCA3 HUWE1 TPR CKAP4 KIF20B LRRN1 LRRC61 DLGAP5 TUBGCP5 MVP RHOBTB3 MGST1 EIF4G1 PRSS3 RPS16 ANXA4 CHAF1A FAM216A TEX30 CKAP2 ANKRD17 RAD51AP1 PRC1 PXMP4 TEKT5

Column: 41467_2023_43991_MOESM4_ESM.xlsx-Sheet1-Unnamed_37
Caption: total, we determined 228 programs, with 2~8 programs for each cell line (Supplementary Data **1**)  Supplementary Data 1
Genes (190): GMPPA CDKN1A KPNA2 LGALS3 BOD1L1 DYNC1H1 RRP1B RAD54L DCDC2 SOX6 ATP5PO REST MELK TLCD1 HMGB2 PHF3 DTL BROX DDIAS TYMS KIF11 GALNT6 IRF1 PBX1 CAPG KLF5 USP1 PIMREG E2F8 MTDH SERPINA1 TRIP12 LPP SMIM22 MMP2 FILIP1L LGALS4 KRT18 SH3BGRL3 PRIM1 GLIPR2 MT1E PARP9 KLK10 CSTA HIPK2 PDLIM7 CDK1 SNRPA1 CDC6 SLC39A5 MYOF EPSTI1 PRR11 MT-ATP6 ENDOD1 E2F1 IGFBP4 RB1CC1 ZNF185 BUB1 PUM1 TM4SF1 WDR76 EP300 MCM2 SLC51B NFIX POLD4 CKS2 CEP70 RIMOC1 DEPDC1 PUS7 APOH LIMS1 HOXB8 DST CDCA3 PLK2 PSMC3IP PRSS3 AKAP9 RUMY3 ADIRF ESR1 CENPU IL18 GAS2L3 NPIPB5 MDN1 PHGR1 POLR2I RFC3 BTG2 CDCA2 UBE2C SRRM2 RBMX2 MAVS HELLS BEX3 GCHFR H2AX RPL36 SAV1 TRIOBP TTK PIK3R1 CEP55 DSN1 JUP CCNA2 LPIN2 BIRC5 PLEC MACIR HECTD1 ESCO2 SLC12A2 POLB GPRC5A ATP11C SERPINE2 KLK8 BAZ1B MT-ND2 SLC6A8 AREG ZFP36L2 NDUFAF4 IL7R CKAP2L TOPBP1 TOP2A PNPLA8 OGA CLOCK KLF6 SACK1D RBBP8 ATAD2 PLK1 BUB1B NEK2 NME3 CENPV DDIT4 MCM10 PDXK PCF11 PHYHIPL F5 PRC1 SPARC SERINC2 SAMD13 ADCY6 TIMM10 PCNT HSPB1 DDX6 CCN1 RFC4 KIF20B MKI67 GJA1 IFITM2 HSPA2 IL33 FAM177A1 ZBED6 GCN1 TK1 CYSTM1 DIP2A PKMYT1 RPIA KIF20A TGOLN2 HJURP JMY EIF4G1 LAMA5 AURKB CDC45 KIF23 ANKRD37 PHIP ODC1
